Paper: PMC11177459
Gene lists read by software from the paper's tables and supplementary files (Rummagene). Names were converted to human gene symbols, whatever the organism studied; row order is not kept.

Column: 13046_2024_3072_MOESM2_ESM.xlsx-2D_and_3D_controls_glycolisis-GeneID
Genes (33): ADPGK, ALDOA, ALDOC, ENO1, ENO2, GAPDH, GNPDA1, GNPDA2, HK2, NDC1, NUP133, NUP153, NUP155, NUP160, NUP188, NUP205, NUP210, NUP214, NUP43, NUP54, NUP58, NUP88, NUP98, PFKFB3, PFKL, PFKM, PGAM1, PKM, POM121, POM121C, PPP2R1A, TPI1, TPR

Column: 13046_2024_3072_MOESM2_ESM.xlsx-2D_and_3D_controls_oxphos-GeneID
Genes (89): ACAD9, ATP5F1B, ATP5F1D, ATP5F1E, ATP5MC2, ATP5MC3, ATP5ME, ATP5MF, ATP5MG, ATP5PF, ATP5PO, ATP6V0A1, ATP6V0C, ATP6V0D1, ATP6V0E1, ATP6V1E2, ATP6V1F, ATP6V1G1, COX11, COX14, COX17, COX19, COX20, COX4I1, COX6A1, COX6B1, COX6B2, COX6C, COX7A2, COX7C, COX8A, COXFA4, DMAC2L, ETFDH, LHPP, LRPPRC, MT-ATP6, MT-ATP8, MT-CO1, MT-CO3, MT-CYB, MT-ND2, MT-ND3, MT-ND4, MT-ND5, MT-ND6, NDUFA1, NDUFA11, NDUFA13, NDUFA2, NDUFA5, NDUFA6, NDUFA7, NDUFA9, NDUFAB1, NDUFAF2, NDUFAF3, NDUFB1, NDUFB11, NDUFB2, NDUFB4, NDUFB5, NDUFB8, NDUFC1, NDUFC2, NDUFS2, NDUFS3, NDUFS4, NDUFS5, NDUFS6, NDUFS7, NDUFV2, NDUFV3, NUBPL, PPA1, SCO2, SDHD, SLC25A4, TCIRG1, TIMMDC1, TMEM186, TRAP1, UQCR10, UQCR11, UQCRB, UQCRC2, UQCRH, UQCRHL, UQCRQ

Column: 13046_2024_3072_MOESM2_ESM.xlsx-2D_bude_oxphos-GeneID
Genes (53): ACO2, ATP5F1A, ATP5F1B, ATP5F1E, ATP5MC1, ATP5MC3, ATP5PB, ATP5PF, ATP5PO, ATP6V0D1, ATP6V0E1, ATP6V1C2, ATP6V1E1, COX14, COX4I1, COX5B, COX6A1, COX6B1, COX6B2, COX7B, COX7C, COX8A, COXFA4, COXFA4L2, CYC1, FAHD1, IDH3B, LDHB, ME3, MPC1, MT-ATP6, MT-CO2, MT-CO3, MT-CYB, MT-ND3, MT-ND4, NDUFA2, NDUFA5, NDUFA8, NDUFB2, NDUFB4, NDUFB7, NDUFB9, NDUFS5, PDK1, PDK4, PDP1, RXRA, SLC25A4, SUCLG1, UQCR10, UQCRC1, UQCRH

Column: 13046_2024_3072_MOESM2_ESM.xlsx-3D_bude_oxphos-GeneID
Genes (32): ADHFE1, ATP5PO, ATP6V1B1, ATP6V1C2, COQ10A, COQ10B, COX14, COX19, COX4I1, COX6C, COXFA4L2, D2HGDH, FAHD1, IDH2, LDHB, MPC1, MT-CO1, MT-CO2, MT-CYB, NDUFA1, NDUFA13, NDUFA8, NDUFAF3, NDUFB5, NDUFV1, PDK4, PPA1, SDHD, SLC25A27, UCP2, UQCRC1, UQCRC2

Column: 13046_2024_3072_MOESM2_ESM.xlsx-3D_bude_cell_cycle-GeneID
Genes (153): ANAPC15, AURKB, B9D2, BARD1, BIRC5, BLM, BRCA1, BRIP1, BUB1, BUB1B, CCNA1, CCNA2, CCNB1, CCNB2, CCNE2, CCP110, CDC20, CDC25A, CDC25B, CDC25C, CDC45, CDC6, CDC7, CDCA5, CDCA8, CDK1, CDK2, CDKN1A, CDKN1C, CDT1, CENPA, CENPE, CENPF, CENPH, CENPI, CENPK, CENPM, CENPO, CENPQ, CENPU, CEP152, CEP41, CEP72, CEP76, CEP78, CHEK1, CHMP2B, CLASP1, CLSPN, CPAP, DBF4, DNA2, DSN1, ERCC6L, ESPL1, EXO1, FBXO5, FEN1, FOXM1, GINS1, GINS2, GTSE1, H2AX, H2BC4, H2BC5, H4C8, HAUS8, INCENP, ITGB3BP, KIF18A, KIF2C, KNL1, KNTC1, LBR, LIG1, LMNB1, MAD2L1, MCM10, MCM2, MCM3, MCM4, MCM5, MCM6, MCM7, MCM8, NCAPD2, NCAPG, NCAPH, NDC80, NEK2, NEK7, NEK9, NSD2, NUF2, NUP155, NUP85, ORC1, ORC6, PCNA, PKMYT1, PLK1, PLK4, PMF1, POLA1, POLA2, POLD1, POLD3, POLE, POLE2, PPP2R1B, PPP2R3B, PRIM1, PRIM2, PRKAR2B, PSMD11, PTTG1, RCC1, RFC2, RFC3, RFC4, RFC5, RHNO1, RMI1, RMI2, RPA3, SFN, SGO1, SGO2, SKA2, SMC1A, SMC2, SMC4, SPC24, SPC25, SPDL1, SSNA1, TMPO, TOPBP1, TUBA1B, TUBA4A, TUBB2A, TUBB2B, TUBB4A, TUBB4B, TUBG1, TUBGCP3, UBE2C, UBE2S, VRK1, YWHAH, ZNF385A, ZWILCH, ZWINT

Column: 13046_2024_3072_MOESM3_ESM.docx-4-Gene
Genes (5): ATP6V1C2, CDKN1C, GAPDH, NR3C1, PDK4
